Paper: PMC11220991
Gene lists read by software from the paper's tables and supplementary files (Rummagene). Names were converted to human gene symbols, whatever the organism studied; row order is not kept.

Column: 12967_2024_Article_5373.nxml-Table_1-Gene
Genes (23): ADM, VEGFA, IL6, IL17A, IL10, B2M, IGF1, ANGPT1, LIF, EPO, AKT1, CCL2, CXCL12, HGF, PTGES2, FGF7, PPIA, DCN, IDO1, TNFAIP6, PTX3, GAPDH, TXN
